Paper: PMC13651202
Source: Rummagene, which extracts columns of genes from supplementary tables. Genes are given as human symbols even where the study used another organism, and not in the table's order.

Column: 13059_2026_4197_MOESM2_ESM.xlsx-Table_S3-Table_S3_Lost_genes_in_howler_monkey
Genes (719): A2ML1, ABCA10, ABCA9, ABCC12, ABHD1, ACADL, ACOT1, ACOT6, ACSM6, ADAM20, ADGRG2, ADH6, ADM5, AGAP4, AGAP5, AGAP6, AGAP9, AIFM2, AK9, AKNAD1, AMY1A, ANGPT4, ANKRD36, ANKRD36C, ANKRD7, ANKUB1, ANP32D, APOF, APOL1, APOL3, APOL4, APOL5, APOLTP, ARGFX, ARL17A, ARL17B, ARMS2, AS3MT, ASB16, ASIC4, ASIP, ASMT, ASMTL, ATP5MJ, ATP8B3, B3GNT4, B4GALNT2, BCHE, BCO2, BEND2, BEND7, BNIP3, BPIFA2, BPIFA3, BPY2, BPY2B, BPY2C, BSPH1, BTNL2, BTNL3, BTNL8, C10orf90, C11orf21, C16orf86, C16orf89, C16orf95, C1QTNF12, C1orf167, C20orf144, C20orf203, C2CD2, C2orf66, C2orf81, C3orf49, C4B, C4orf51, C6orf141, C7orf33, C8orf48, C8orf89, C8orf90, C9orf50, CACNA1B, CACNA1C, CACNA1E, CALML4, CALML6, CAPN14, CARD16, CARD6, CASP10, CASP5, CBLIF, CBY3, CC2D2B, CCDC112, CCDC15, CCDC163, CCDC180, CCDC196, CCDC40, CCL13, CCL15, CCL23, CCL26, CCL27, CCT2, CCT6B, CCT8L2, CD177, CD300E, CD300H, CD300LD, CDC14C, CDK11A, CDKL4, CDY1, CDY1B, CDY2A, CDY2B, CEACAM18, CELA3A, CELA3B, CEMP1, CENPE, CENPVL1, CENPVL2, CEP295NL, CES5A, CFAP107, CFAP47, CFAP99, CFHR4, CGRRF1, CHIA, CHP2, CIBAR2, CLCA1, CLDN34, CLEC2B, CLTCL1, COL6A5, COX7A2, CP, CPA2, CPA3, CPB1, CPXCR1, CRIPTO3, CRP, CRYGN, CSAG1, CSAG2, CSN1S1, CSNK2A2IP, CSNK2A3, CST11, CST9, CST9L, CT45A1, CT45A6, CT83, CTAGE15, CTAGE6, CTAGE9, CTRL, CXCL13, CXCL9, CXorf58, CXorf66, CYP4B1, CYP4Z1, DAOA, DAZ1, DAZ4, DCANP1, DCDC1, DCDC2B, DDTL, DDX53, DDX60, DDX60L, DEFA6, DEFB104A, DEFB104B, DEFB108B, DEFB112, DEFB115, DEFB118, DEFB127, DEFB136, DEPDC4, DHRSX, DHX36, DLEC1, DMBT1, DNA2, DNAH11, DNAH14, DNAJB7, DNAJC5G, DNHD1, DRC12, DRICH1, DUSP21, DUX4, DUXB, DYDC2, DZIP1L, EBLN1, EBLN2, ECT2, EFCAB13, EFCAB8, EIF2A, EIF2S3B, EIF5AL1, ELSPBP1, ERVH48-1, ERVK3-1, ERVW-1, ESYT3, EXD3, EYS, FAM111B, FAM120AOS, FAM153A, FAM170B, FAM186B, FAM194C, FAM47B, FAM47E, FBXL13, FBXW10, FCGBP, FCRL6, FGA, FKBP1C, FMN2, FMO2, FOXD4, FOXD4L1, FOXD4L3, FOXD4L4, FOXD4L5, FOXD4L6, FOXL2NB, FOXO3B, FPR3, FREM3, FRMD1, FSCB, FTHL17, GALNTL5, GARIN2, GARIN6, GBP2, GCNA, GDPD4, GFM1, GGTA1, GJC3, GJE1, GK3, GLUD2, GLYATL1, GMCL2, GNAL, GNG5B, GOLGA4, GOLGA6L7, GPR135, GPR142, GRAMD1C, GREP1, GSDMB, GSDMC, GSTT2, GTSF1L, GZMH, H2BC12L, H3C13, H3Y2, HAP1, HEATR9, HEPN1, HIGD2B, HLA-DQA2, HNRNPA1L2, HNRNPA1L3, HNRNPCL2, HNRNPCL3, HNRNPCL4, HORMAD1, HSFX1, HSFX2, HTR3D, HTRA4, HYDIN, IDI2, IFI27L1, IFNL4, IFT80, IGFL3, IGFL4, IGSF10, IGSF22, IGSF23, IL3RA, IL40, INS-IGF2, INSL4, INTS10, IQANK1, IQCC, IQCJ, IRAG2, IRGM, ITLN1, ITSN2, KCNMB3, KCNRG, KCP, KIAA1210, KIF18B, KIF25, KLLN, KLRC4, KLRF1, KRTAP10-6, KRTAP10-9, KRTAP15-1, KRTAP19-2, KRTAP19-4, KRTAP19-6, KRTAP19-8, KRTAP20-4, KRTAP21-3, KRTAP22-1, KRTAP23-1, KRTAP25-1, KRTAP27-1, KRTAP4-16, KRTAP4-3, KRTAP5-6, KRTAP6-3, LAMB4, LCE2B, LCE3A, LCN10, LCN12, LCN15, LCN6, LCN8, LCNL1, LEFTY1, LIAT1, LILRB4, LMNTD2, LMTK3, LOC102724334, LOC112267897, LOC647264, LPA, LRRC31, LRRC37A, LRRC37A2, LRRC37A3, LRRC56, LRRC66, LRRIQ1, LUZP4, LXN, LYPD8, LZIC, MAGEA11, MAP10, MAP1LC3B2, MAP4K3, MAP7D3, MAS1L, MCEMP1, MEGF6, METTL27, MFSD1, MGAM2, MGAT4D, MIS18BP1, MLF1, MMP26, MPC1, MRGPRX1, MROH2A, MROH2B, MS4A14, MT1HL1, MTNR1A, MTNR1B, MUC12, MUC16, MYEF2, MYEOV, MYO15A, MYO15B, NAALADL2, NACA2, NAIP, NANOGP8, NAT2, NBPF1, NBPF10, NBPF11, NBPF12, NBPF14, NBPF15, NBPF19, NBPF20, NBPF26, NBPF9, NCBP2, NCBP2L, NCR3LG1, NECAB2, NINL, NIPSNAP3B, NKAIN4, NLRC4, NLRP10, NLRP8, NOTCH2NLB, NPIPA5, NPIPB12, NPIPB13, NPIPB15, NPIPB2, NPIPB4, NPIPB6, NPIPB7, NPIPB8, NPIPB9, NRIP2, NT5C1B, NT5DC4, NUDT17, NUSAP1, OBSCN, OCSTAMP, ODF4, OOSP1, OOSP4B, OVCH1, OVCH2, P2RY13, PABPC3, PAEP, PALS2, PANO1, PAPLN, PASD1, PBOV1, PCSK4, PGAM4, PGBDF, PKD1L1, PKD1L3, PLA2G2C, PLA2G4C, PLD6, PLEKHG5, PLEKHG7, PLK5, PLSCR4, PLSCR5, PM20D1, PNLIPRP1, POLR2J2, POLR2J3, POLR3G, POTEE, POTEF, POTEI, POTEJ, POU5F1B, PP2D1, PPIAL4A, PPIAL4E, PPIAL4F, PPIAL4G, PPIAL4H, PPIL6, PPP1R2C, PRAC1, PRAMEF10, PRAMEF13, PRAMEF33, PRAMEF5, PRDM7, PRIMPOL, PRPS1L1, PRR27, PRSS51, PRTN3, PSORS1C1, PTCRA, PTTG1IP2, PTTG2, PWWP4, PYDC1, PYDC2, PZP, R3HDML, RAB6C, RAB6D, RAMACL, RBBP8, RBL1, RBMY1J, REC114, REG4, RESP18, RETNLB, REXO5, RFPL2, RFX8, RGPD8, RIBC1, RIPPLY3, RMC1, RNASE10, RNASE11, RNASE8, RNASE9, RNF212, RNF213, RNF224, ROS1, RPEL1, RPH3AL, RPL22L1, RPS4Y1, RPS4Y2, RRP1, RTL4, RTL8A, RTL8B, RTL8C, RTP5, SAMD9, SCART1, SCEL, SCGB2B2, SCYGR1, SCYGR4, SEBOX, SEC14L6, SEC23A, SECTM1, SELENOP, SELP, SERPINA7, SETSIP, SFTA2, SHCBP1L, SHISAL2B, SIGLEC11, SIGLEC12, SIRPD, SLC22A14, SLC24A1, SLC2A11, SLC2A9, SLC35G2, SLC35G3, SLC35G4, SLC35G5, SLC52A1, SLC7A13, SLFN11, SLFN12, SLFN12L, SLFN13, SLFN14, SMIM10, SMIM21, SMLR1, SOX13, SPADH, SPAG11A, SPAG11B, SPAG17, SPATA12, SPATA21, SPATA3, SPATA9, SPINK14, SPINK8, SPINT3, SPINT4, SPMIP7, SPRR2B, SPRR2G, SPZ1, SRY, SSU72L1, SSU72L2, SSU72L3, SSU72L4, SSU72L5, SSU72L6, STH, STPG2, SULT1B1, SULT1C4, SULT6B1, SUMO4, SVOPL, SYCN, SYNE2, TAAR9, TAF11L10, TAF1L, TARM1, TAS2R60, TBC1D3C, TBC1D3E, TEDDM1, TEX26, TEX29, TGFBR3L, TGIF2LY, TGM4, THPO, TIGD6, TKTL2, TMDD1, TMEM235, TMEM269, TOP1MT, TP53AIP1, TP53TG5, TPD52L3, TRIM31, TRIM49C, TRIM49D2, TRIM52, TRIM59, TRIM64C, TSNARE1, TSPY10, TTBK2, TTC24, TTLL13, TTLL2, TTLL8, TUBA4B, TYW1B, UBC, UBE2NL, UBQLNL, UGT1A7, USP17L10, USP17L11, USP17L12, USP17L13, USP17L15, USP17L17, USP17L18, USP17L19, USP17L20, USP17L21, USP17L22, USP17L25, USP17L26, USP17L27, USP17L28, USP17L29, USP17L30, USP17L4, USP17L5, USP17L7, USP17L8, USP50, UTS2B, VENTX, VHLL, VN1R1, VN1R2, VN1R4, VNN2, VPS37B, VWCE, WBP2NL, WDR38, WDR49, WDR97, WFDC12, XAF1, XKR3, XYLB, ZACN, ZAN, ZBED11, ZC3H11B, ZCCHC13, ZCCHC18, ZFAND4, ZKSCAN2, ZNF169, ZNF343, ZNF396, ZNF440, ZNF474, ZNF729, ZNF839, ZNF860, ZNG1C, ZNG1E, ZP1, ZSWIM2

Column: 13059_2026_4197_MOESM2_ESM.xlsx-Table_S3-Unnamed_1
Genes (726): A2ML1, ABCA10, ABCA9, ABCC12, ABHD1, ACADL, ACOT1, ACOT6, ACSM6, ADAM20, ADGRG2, ADH6, ADM5, AGAP4, AGAP5, AGAP6, AGAP9, AIFM2, AK9, AKNAD1, AMY1A, ANGPT4, ANKRD36, ANKRD36C, ANKRD7, ANKUB1, ANP32D, APOF, APOL1, APOL3, APOL4, APOL5, ARGFX, ARL17A, ARL17B, ARMS2, AS3MT, ASB16, ASIC4, ASIP, ASMT, ASMTL, ATP5MJ, ATP8B3, B3GNT4, B4GALNT2, BCHE, BCO2, BEND2, BEND7, BNIP3, BPIFA2, BPIFA3, BPY2, BPY2B, BPY2C, BSPH1, BTNL2, BTNL3, BTNL8, C10orf90, C11orf21, C16orf86, C16orf89, C16orf95, C1QTNF12, C1orf167, C20orf144, C20orf203, C2CD2, C2orf66, C2orf81, C3orf49, C4B, C4orf51, C6orf141, C7orf33, C8orf48, C8orf89, C8orf90, C9orf50, CACNA1B, CACNA1C, CACNA1E, CALML4, CALML6, CAPN14, CARD16, CARD6, CASP10, CASP12, CASP5, CBLIF, CBY3, CC2D2B, CCDC112, CCDC15, CCDC163, CCDC180, CCDC196, CCDC40, CCL13, CCL15, CCL23, CCL26, CCL27, CCT2, CCT6B, CCT8L2, CD177, CD300E, CD300H, CD300LD, CDC14C, CDK11A, CDKL4, CDY1, CDY1B, CDY2A, CDY2B, CEACAM18, CELA3A, CELA3B, CEMP1, CENPE, CENPVL1, CENPVL2, CEP295NL, CES5A, CFAP107, CFAP47, CFAP99, CFHR4, CGRRF1, CHIA, CHP2, CIBAR2, CLCA1, CLDN34, CLEC2B, CLECL1, CLTCL1, COL6A5, COX7A2, CP, CPA2, CPA3, CPB1, CPXCR1, CRIPTO3, CRP, CRYGN, CSAG1, CSAG2, CSN1S1, CSNK2A2IP, CSNK2A3, CST11, CST9, CST9L, CT45A1, CT45A6, CT83, CTAGE15, CTAGE4, CTAGE6, CTAGE8, CTAGE9, CTRL, CXCL13, CXCL9, CXorf58, CXorf66, CYP4B1, CYP4Z1, DAOA, DAZ1, DAZ4, DCANP1, DCDC1, DCDC2B, DDTL, DDX53, DDX60, DDX60L, DEFA6, DEFB104A, DEFB104B, DEFB108B, DEFB112, DEFB115, DEFB118, DEFB127, DEFB136, DEPDC4, DHRSX, DHX36, DLEC1, DMBT1, DNA2, DNAH11, DNAH14, DNAJB7, DNAJC5G, DNHD1, DRC12, DRICH1, DUSP21, DUX4, DUXB, DYDC2, DZIP1L, EBLN1, EBLN2, ECT2, EFCAB13, EFCAB8, EIF2A, EIF2S3B, EIF5AL1, ELSPBP1, ERVH48-1, ERVK3-1, ERVW-1, ESYT3, EXD3, EYS, FAM111B, FAM120AOS, FAM153A, FAM170B, FAM186B, FAM194C, FAM47B, FAM47E, FBXL13, FBXW10, FCGBP, FCRL6, FGA, FKBP1C, FMN2, FMO2, FOXD4, FOXD4L1, FOXD4L3, FOXD4L4, FOXD4L5, FOXD4L6, FOXL2NB, FOXO3B, FPR3, FREM3, FRMD1, FSCB, FTHL17, GALNTL5, GARIN2, GARIN6, GBP2, GCNA, GDPD4, GFM1, GGTA1, GJC3, GJE1, GK3, GLUD2, GLYATL1, GMCL2, GNAL, GNG5B, GOLGA4, GOLGA6L7, GPR135, GPR142, GRAMD1C, GREP1, GSDMB, GSDMC, GSTT2, GTSF1L, GZMH, H2BC12L, H3C13, H3Y2, HAP1, HEATR9, HEPN1, HIGD2B, HLA-DQA2, HNRNPA1L2, HNRNPA1L3, HNRNPCL2, HNRNPCL3, HNRNPCL4, HORMAD1, HSFX1, HSFX2, HTR3D, HTRA4, HYDIN, IDI2, IFI27L1, IFNL4, IFT80, IGFL3, IGFL4, IGSF10, IGSF22, IGSF23, IL3RA, IL40, INS-IGF2, INSL4, INTS10, IQANK1, IQCC, IQCJ, IRAG2, IRGM, ITLN1, ITSN2, KCNMB3, KCNRG, KCP, KIAA1210, KIF18B, KIF25, KLLN, KLRC4, KLRF1, KRTAP10-6, KRTAP10-9, KRTAP15-1, KRTAP19-2, KRTAP19-4, KRTAP19-6, KRTAP19-8, KRTAP20-4, KRTAP21-3, KRTAP22-1, KRTAP23-1, KRTAP25-1, KRTAP27-1, KRTAP4-16, KRTAP4-3, KRTAP5-6, KRTAP6-3, LAMB4, LCE2B, LCE3A, LCN10, LCN12, LCN15, LCN6, LCN8, LCNL1, LEFTY1, LIAT1, LILRB4, LMNTD2, LMTK3, LOC102724334, LOC112267897, LPA, LRRC31, LRRC37A, LRRC37A2, LRRC37A3, LRRC56, LRRC66, LRRIQ1, LUZP4, LXN, LYPD8, LZIC, MAGEA11, MAP10, MAP1LC3B2, MAP4K3, MAP7D3, MAS1L, MCEMP1, MEGF6, METTL27, MFSD1, MGAM2, MGAT4D, MIS18BP1, MLF1, MMP26, MPC1, MRGPRX1, MROH2A, MROH2B, MS4A14, MT1HL1, MTNR1A, MTNR1B, MUC12, MUC16, MYEF2, MYEOV, MYO15A, MYO15B, MYO18A, NAALADL2, NACA2, NAIP, NANOGP8, NAT2, NBPF1, NBPF10, NBPF11, NBPF12, NBPF14, NBPF15, NBPF19, NBPF20, NBPF26, NBPF9, NCBP2, NCBP2L, NCR3LG1, NECAB2, NINL, NIPSNAP3B, NKAIN4, NLRC4, NLRP10, NLRP8, NOTCH2NLB, NOX5, NPIPA5, NPIPB12, NPIPB13, NPIPB15, NPIPB2, NPIPB3, NPIPB4, NPIPB6, NPIPB7, NPIPB8, NPIPB9, NRIP2, NT5C1B, NT5DC4, NUDT17, NUSAP1, OBSCN, OCSTAMP, ODF4, OOSP1, OOSP4B, OVCH1, OVCH2, P2RY13, PABPC3, PAEP, PALS2, PANO1, PAPLN, PASD1, PBOV1, PCSK4, PGAM4, PGBDF, PKD1L1, PKD1L3, PLA2G2C, PLA2G4C, PLD6, PLEKHG5, PLEKHG7, PLK5, PLSCR4, PLSCR5, PM20D1, PNLIPRP1, POLR2J2, POLR2J3, POLR3G, POTEE, POTEF, POTEI, POTEJ, POU5F1B, PP2D1, PPIAL4A, PPIAL4C, PPIAL4D, PPIAL4E, PPIAL4F, PPIAL4G, PPIAL4H, PPIL6, PPP1R2C, PRAC1, PRAMEF10, PRAMEF13, PRAMEF33, PRAMEF5, PRDM7, PRIMPOL, PRPS1L1, PRR27, PRSS51, PRTN3, PSORS1C1, PTCRA, PTTG1IP2, PTTG2, PWWP4, PYDC1, PYDC2, PZP, R3HDML, RAB6C, RAB6D, RAMACL, RBBP8, RBL1, RBMY1J, REC114, REG4, RESP18, RETNLB, REXO5, RFPL2, RFX8, RGPD8, RIBC1, RIPPLY3, RMC1, RNASE10, RNASE11, RNASE8, RNASE9, RNF212, RNF213, RNF224, ROS1, RPEL1, RPH3AL, RPL22L1, RPS4Y1, RPS4Y2, RRP1, RTL4, RTL8A, RTL8B, RTL8C, RTP5, SAMD9, SCART1, SCEL, SCGB2B2, SCYGR1, SCYGR4, SEBOX, SEC14L6, SEC23A, SECTM1, SELENOP, SELP, SERPINA7, SETSIP, SFTA2, SHCBP1L, SHISAL2B, SIGLEC11, SIGLEC12, SIRPD, SLC22A14, SLC24A1, SLC2A11, SLC2A9, SLC35G2, SLC35G3, SLC35G4, SLC35G5, SLC52A1, SLC7A13, SLFN11, SLFN12, SLFN12L, SLFN13, SLFN14, SMIM10, SMIM21, SMLR1, SOX13, SPADH, SPAG11A, SPAG11B, SPAG17, SPATA12, SPATA21, SPATA3, SPATA9, SPINK14, SPINK8, SPINT3, SPINT4, SPMIP7, SPRR2B, SPRR2G, SPZ1, SRY, SSU72L1, SSU72L2, SSU72L3, SSU72L4, SSU72L5, SSU72L6, STH, STPG2, SULT1B1, SULT1C4, SULT6B1, SUMO4, SVOPL, SYCN, SYNE2, TAAR9, TAF11L10, TAF1L, TARM1, TAS2R60, TBC1D3C, TBC1D3E, TEDDM1, TEX26, TEX29, TGFBR3L, TGIF2LY, TGM4, THPO, TIGD6, TKTL2, TMDD1, TMEM235, TMEM269, TOP1MT, TP53AIP1, TP53TG5, TPD52L3, TRIM31, TRIM49C, TRIM49D2, TRIM52, TRIM59, TRIM64C, TSNARE1, TSPY10, TTBK2, TTC24, TTLL13, TTLL2, TTLL8, TUBA4B, TYW1B, UBC, UBE2NL, UBQLNL, UGT1A7, USP17L10, USP17L11, USP17L12, USP17L13, USP17L15, USP17L17, USP17L18, USP17L19, USP17L20, USP17L21, USP17L22, USP17L25, USP17L26, USP17L27, USP17L28, USP17L29, USP17L30, USP17L4, USP17L5, USP17L7, USP17L8, USP50, UTS2B, VENTX, VHLL, VN1R1, VN1R2, VN1R4, VNN2, VPS37B, VWCE, WBP2NL, WDR38, WDR49, WDR97, WFDC12, XAF1, XKR3, XYLB, ZACN, ZAN, ZBED11, ZC3H11B, ZCCHC13, ZCCHC18, ZFAND4, ZKSCAN2, ZNF169, ZNF343, ZNF396, ZNF440, ZNF474, ZNF729, ZNF839, ZNF860, ZNG1C, ZNG1E, ZP1, ZSWIM2

Column: 13059_2026_4197_MOESM2_ESM.xlsx-Table_S4-Unnamed_3
Genes (667): A1CF, AAMDC, ABCA13, ABCA7, ABCA8, ABCC11, ABHD10, ACAT1, ACD, ADAD1, ADAM19, ADAM29, ADAM7, ADAMTS12, ADAMTS15, ADAMTS3, ADCK2, ADGRG4, ADGRV1, ADH7, AFG1L, AGBL2, AGER, AGL, AIF1L, AKAP8, AKAP8L, AKR1C8, ALDH4A1, ALS2, AMN, ANG, ANKRD34B, ANKRD65, ANKS4B, ANO9, APOBEC1, APOBEC3H, APOBR, APOC1, ARHGAP36, ARL15, ARMCX4, ARSJ, ASCC1, ATXN3L, AUTS2, B4GALT2, BAK1, BASP1, BAX, BBC3, BBS4, BCAS3, BEST4, BIRC3, BKGD, BNIP1, BRCA1, BRD10, BRD3, BUD13, BYSL, C10orf67, C11orf24, C13orf46, C1QTNF8, C1orf202, C21orf58, C3, C4BPA, C5AR1, C6, C7, CAMSAP3, CAPG, CAPN1, CAPS2, CASC3, CAVIN4, CBLL2, CCDC73, CCDC74A, CCDC74B, CCDC83, CCDC86, CCL14, CCL25, CCN4, CCNI2, CD101, CD1D, CD200R1, CD300C, CD59, CD72, CD81, CDC14A, CDS1, CDSN, CDYL, CECR2, CENPQ, CEP295, CFAP119, CFAP36, CGA, CHD9, CHEK2, CHID1, CHPF2, CLASRP, CLCC1, CLEC12A, CLEC17A, CLEC2A, CLIC6, CLN5, CMTM3, COG4, COG8, COMTD1, COPE, COQ2, COQ8A, CPVL, CRACD, CRCT1, CRELD1, CRELD2, CSN2, CST7, CTSB, CTSC, CUEDC2, CUL2, CX3CL1, CXCR3, CYB5R3, CYBB, CYGB, CYP19A1, CYP2A13, CYP2U1, CYTL1, DCDC2, DDX27, DDX28, DEFB129, DEMA1, DERA, DHX34, DIAPH1, DNAH3, DNAJB1, DOK7, DSPP, ECSCR, EFCAB9, EIPR1, ELMOD1, ELOVL1, ELOVL3, EMILIN1, EML3, EMP1, EMP2, ENOSF1, ENTPD1, ENTR1, EPB41L1, EPYC, ERICH6B, ESCO2, ESRP2, ETHE1, F5, FABP7, FABP9, FAM111A, FAM120B, FAM13A, FAM161A, FAM161B, FAM171A2, FAM180A, FAM181A, FAM186A, FAM3B, FAM43B, FAM81B, FANCB, FANCL, FASLG, FBLIM1, FBXL8, FBXO16, FBXO22, FBXO45, FBXO9, FCGR2A, FER1L5, FGF11, FLG2, FMNL3, FMR1NB, FNIP2, FOLR1, FOXF1, FOXI1, FOXM1, FRMPD2, FSIP1, FTO, FTSJ1, FXYD6, G2E3, GABARAPL1, GALNT14, GARIN4, GAS2, GAS7, GIGYF2, GIMAP8, GLA, GLB1, GLCCI1, GLI4, GLIPR1L1, GLYATL3, GML, GMPPA, GP1BA, GPER1, GPR119, GPR152, GPRASP1, GPRC5A, GRB7, GRHL1, GRWD1, GRXCR1, GSTT2B, GVQW3, H1-7, H1-8, H6PD, HACD4, HAS1, HAVCR1, HDLBP, HENMT1, HIPK4, HMCN1, HMGA2, HOATZ, HOXB2, HROB, HSD11B1L, HSD3B2, HSPB7, HVCN1, IER5, IFI44L, IFIT1, IGDCC3, IGSF11, IGSF6, IGSF9B, IL18R1, IL36B, INF2, ING1, INTS8, IQCF6, IQSEC3, IRF1, IRX4, ITGA4, ITGB2, ITIH6, KCNA10, KCNC4, KCNK13, KCNN4, KDM4E, KHNYN, KIF11, KIF18A, KIN, KLF14, KLRG2, KRABD1, KRABD2, KRT10, KRT18, KRT20, KRTAP1-1, KRTAP20-3, KRTAP26-1, KRTAP29-1, KRTAP4-1, KRTAP4-12, LAMA3, LARP4, LCE5A, LCN9, LCT, LEAP2, LGALS2, LIMS2, LMOD2, LNP1, LNPEP, LOC127898562, LOC128092250, LPAR3, LRIT2, LRP4, LRPPRC, LRRC1, LRRC71, LTN1, LTO1, LYZL6, MAF1, MALRD1, MAML2, MAMLD1, MAP3K11, MAP3K14, MAP6, MAPK8IP3, MARCHF11, MARCHF4, MAST4, MBD6, MBOAT2, MDC1, MDFIC2, MEF2D, MEIG1, MEN1, MESP1, METTL21A, MGAT4A, MIB2, MIER3, MIF4GD, MIIP, MINDY4, MISP, MIXL1, MKI67, MLPH, MMP13, MMP15, MMP17, MPO, MRM3, MRPL37, MRPL42, MRPL54, MRPS11, MRPS14, MST1R, MSTN, MTERF2, MTERF4, MTFR2, MTMR10, MTMR12, MUS81, MXRA7, MYCBPAP, MYO1A, NACA, NADK, NARS1, NCAPG2, NCR3, NDUFA11, NDUFA13, NDUFV2, NFKBIE, NFX1, NKX2-6, NMRK2, NOP16, NPDC1, NPLOC4, NR1D1, NRAP, NRDC, NRG4, NRK, NSMCE1, NSUN5, NUB1, NXPH3, OAS1, ODAPH, ODC1, OR10AD1, OR13C2, OR13C9, OR13F1, OR52I1, OR9A4, OSGIN1, OXGR1, P2RY6, PAICS, PALM3, PANK1, PAX1, PAX6, PAXIP1, PCDHA2, PCDHA7, PCDHB9, PCDHGA5, PCNT, PDE3A, PECR, PEX16, PGBD2, PGK2, PHF21B, PI4KA, PIEZO2, PIGQ, PKD1L2, PKDCC, PKM, PKNOX2, PLA2G2A, PLCD1, PLEKHG4B, PLPP2, PMP22, PNMA5, PNPLA2, POLR1E, POLR2H, POU2AF3, PPAN, PPAT, PPEF2, PPP1R12B, PRDM15, PREPL, PRR13, PRR14, PRR14L, PRR18, PRR23B, PRR33, PRR36, PRRC1, PRSS36, PRSS8, PSMB4, PSMB8, PTMS, PWWP3A, PXDNL, PYHIN1, QPCT, RAB5C, RAP1GAP2, RASL11B, RBMS2, RCAN1, REXO1, RFC5, RFXAP, RGMA, RGS5, RHBDD2, RIPK1, RNASE3, RNASE4, RNASE7, RNASEL, RNF111, RNF133, RNF175, RNFT1, ROM1, RP1L1, RPA3, RPGR, RPL28, RPL32, RRP15, RTCA, RTKN, RTL9, RUSC1, RXFP4, SACS, SAMD7, SAP18, SAXO3, SC5D, SCAF1, SCGB3A1, SCNN1D, SCP2, SDHAF4, SELENOV, SELL, SEMA4C, SEMA5B, SEMG1, SENP5, SERHL2, SERPINB5, SERPING1, SERTAD2, SETD1A, SFI1, SHARPIN, SHPRH, SIGLEC14, SIGLEC6, SIMC1, SLAMF1, SLC15A2, SLC17A9, SLC18B1, SLC23A1, SLC26A3, SLC26A8, SLC28A2, SLC38A5, SLC39A13, SLC44A3, SLC46A1, SLC49A3, SLC51A, SLC60A1, SLCO2B1, SMAP2, SMIM22, SMTN, SNAPC4, SNTN, SNX21, SOHLH1, SON, SOWAHB, SPACA6, SPART, SPATA1, SPATA16, SPCS1, SPEG, SPEN, SPPL2A, SREK1IP1, ST3GAL6, ST6GALNAC1, STAB1, STARD9, STK32A, STOX1, STPG3, SUCO, SUMF2, SUPT3H, SUSD4, SYNGR1, SYNGR4, TAC4, TANGO2, TAPBP, TAS1R3, TBCCD1, TBPL1, TBPL2, TBXA2R, TCEANC2, TCF3, TDRD1, TENT5D, TEX13B, TEX13C, TEX15, TEX22, TFDP3, TGM7, TGOLN2, THAP11, THEM6, THOC2, TIGIT, TM4SF19, TMBIM6, TMEM126A, TMEM186, TMEM217, TMEM229A, TMEM31, TMEM92, TMIGD3, TMOD4, TMPRSS11D, TMTC2, TNK1, TOP3A, TPI1, TRAPPC10, TRAPPC2, TRIM4, TRIM63, TRIM65, TRPC5OS, TSBP1, TSPAN4, TSPAN9, TSPYL6, TTC14, TTC8, TTF1, TTLL9, TUBGCP6, TUSC1, TVP23C, TWIST1, TXNRD2, UBD, UBN1, UGGT1, UNC119B, UNC45A, USF3, USP37, USP53, USPL1, UTP20, VBP1, VIP, VNN1, VRK3, VWA3A, WBP1, WDR55, WDR7, WDR87, WDR90, WHAMM, YY2, ZBED6, ZBTB32, ZBTB40, ZCCHC8, ZDHHC19, ZFP62, ZMAT3, ZNF346, ZNF385C, ZNF512, ZNF575, ZNF804B, ZNF865

Column: 13059_2026_4197_MOESM2_ESM.xlsx-Table_S5-Unnamed_3
Genes (974): ABCC5, ABCE1, ABCG2, ABHD10, ABLIM2, ABTB3, ACRBP, ACSS3, ACTL6B, ACTR5, ACVR2B, ADAM11, ADAM7, ADAM9, ADAMTS20, ADAMTS5, ADD3, ADGRE1, ADGRG6, ADH7, ADI1, ADM2, AFF4, AGK, AGR3, AGXT2, AHSG, AKAP17A, AKR1A1, AKT3, ALB, ALDH1L2, ALDH2, ALDOC, ALG10, ALG10B, ALKBH6, ALS2, ALS2CL, AMIGO3, ANG, ANGEL1, ANGPT1, ANKRD12, ANKRD65, ANKS6, ANXA5, APC2, APCDD1, APOBR, AREL1, ARFGAP3, ARHGAP33, ARHGAP36, ARHGEF2, ARHGEF37, ARHGEF38, ARHGEF6, ARL14, ARL5C, ARSJ, ASCC1, ASH1L, ASTN2, ASXL2, ATAD2, ATAD5, ATAT1, ATF4, ATF7IP2, ATM, ATOSA, ATP1A1, ATP2B3, ATP5ME, ATP5MF, ATP6AP1, ATP6V1E1, ATPSCKMT, ATXN2L, AUH, AVIL, AZIN1, BAZ2A, BCAR3, BCAS3, BCDIN3D, BEST2, BIN3, BKGD, BLTP3A, BLZF1, BMP2K, BOD1L1, BPIFB1, BRD7, BRDT, BRSK1, BSN, C10orf88, C13orf46, C14orf93, C17orf107, C18orf63, C19orf67, C1QTNF5, C1orf122, C1orf174, C1orf216, C1orf56, C3orf80, C4orf54, C5AR1, CA13, CA7, CA9, CACYBP, CAD, CAMK1G, CAMK2B, CAMLG, CAMTA2, CAPN1, CAPRIN1, CAPS2, CAPZA3, CASKIN1, CASP1, CATSPER3, CCDC150, CCDC157, CCDC177, CCDC43, CCDC47, CCDC74A, CCDC74B, CCDC82, CCDC89, CCDC91, CCIN, CCL19, CCNH, CCNJL, CD163L1, CD164L2, CD36, CDC14A, CDC42BPA, CDH23, CDNF, CDR2L, CENPQ, CEP41, CERS1, CFAP100, CFAP70, CGN, CGNL1, CHEK2, CHRD, CHRNG, CHST2, CHST6, CIP2A, CKAP5, CLCA4, CLCN1, CLDN7, CLEC12A, CLIC3, CLMN, CLPS, CLRN2, CLRN3, CNGA4, COL22A1, COL4A1, COMT, COPS7B, COPS8, COX15, CPA1, CPLANE2, CPT2, CPVL, CRACD, CRCT1, CREBZF, CRNKL1, CRYZ, CSN2, CSNK1A1, CSTF3, CTBP2, CTCFL, CTDP1, CTNNAL1, CTTNBP2, CUZD1, CYLC2, CYP2A13, CYP2U1, DCAF1, DCAF12L1, DDI1, DDX20, DDX4, DEMA1, DEPDC5, DFFB, DGAT2L6, DHX29, DHX34, DIABLO, DIAPH1, DIRAS3, DLG1, DMBX1, DMRTC2, DMXL2, DNAAF5, DNAH10, DNAH17, DNAH2, DNAH8, DNAJC28, DNAJC30, DNM1L, DNMT3A, DOP1B, DPY30, DRC11L, DRC2, DSC2, DSCAM, DSG2, DUS4L, DUSP8, DYNC2H1, DYNC2I1, DYNLRB2, DYRK3, EBF2, ECSIT, EDC4, EDEM2, EDEM3, EDIL3, EFCAB6, EIF2AK3, EIF2B5, EIF3E, EIF4E, ELK4, ELL, ELMO2, ELP3, EMILIN2, EML3, EMP1, EMP2, ENDOU, ENPEP, ENTHD1, ENTR1, EOMES, EP300, EPM2A, EPS15, ERI1, ETFBKMT, EXOG, F13B, FAM107B, FAM120C, FAM241B, FAM3B, FAM81B, FANCD2OS, FAT1, FAT4, FBXO39, FBXO47, FBXO9, FBXW8, FGB, FGFR2, FGG, FIGNL2, FKRP, FLACC1, FLAD1, FMNL3, FMR1NB, FNBP1L, FNDC11, FRMD7, FRMPD1, FRS2, FRS3, FURIN, FZD3, GABRQ, GAL3ST1, GARIN4, GAS2, GCLM, GDE1, GDF1, GJB7, GKN1, GKN2, GLDC, GLE1, GLRX2, GLS2, GMDS, GML, GMPPB, GNL1, GNL3, GNPNAT1, GOLM1, GPATCH8, GPC6, GPR156, GPR22, GPRASP1, GPX7, GRHL1, GRIA3, GRIN2A, GRTP1, GUCA2B, GZF1, H1-1, H3-4, H6PD, HACD2, HADH, HAMP, HDAC1, HDLBP, HEATR6, HEPHL1, HES7, HHATL, HHIPL1, HINT1, HIPK4, HMCES, HMCN1, HMCN2, HMG20B, HMOX2, HOATZ, HOGA1, HOOK1, HOXA3, HSD17B13, HSD3B7, HSF5, HSPB3, HUWE1, HVCN1, IER2, IER5, IFIT1B, IGF1R, IKZF5, IL1RAPL1, IL20RA, IL22, ILF3, INPP5A, INTS15, INTS3, INTS9, IQCB1, IQCN, IRAK4, ISLR, ITGA3, ITGA6, ITGB4, ITIH2, ITPRID1, ITSN1, IZUMO4, JAML, KALRN, KANTR, KCNAB1, KCNJ9, KCNMB4, KCNN4, KCTD12, KCTD16, KCTD19, KCTD21, KDM3A, KDM4A, KDM4E, KDM5D, KIAA0586, KIF26B, KIF2B, KIF6, KIRREL1, KLHDC1, KLHL24, KLHL30, KLHL40, KMT2D, KMT2E, KNTC1, KPNA2, KRABD1, KRT13, KRT18, KRT20, KRT31, KRT33B, KRT4, KRT8, KRTAP1-1, LACTB, LAMA3, LAMB3, LAMC2, LAS1L, LBH, LEKR1, LEMD2, LGALS4, LIN7A, LIPJ, LLGL2, LMAN2L, LMLN, LNPEP, LNX2, LONRF2, LOXHD1, LRP2BP, LRP4, LRPAP1, LRRC10B, LRRC27, LRRC45, LRRC55, LTBP3, LYRM1, MACF1, MAD1L1, MALRD1, MAN2A2, MAOA, MAP1B, MAP1LC3A, MAP3K13, MAP7D2, MAPK8IP3, MARCHF11, MARS2, MAS1, MAX, MBTPS1, MC5R, MCM4, MCM6, MCOLN3, MCRS1, MDFIC2, MDP1, MED11, MED12L, MED13L, MED27, MEGF11, MEIOC, MEPCE, METAP2, METRN, METTL5, MGST3, MIB1, MICU3, MIER3, MIGA2, MLANA, MLPH, MMP21, MNT, MOCOS, MOGS, MPC1L, MPDZ, MPI, MPIG6B, MPZL2, MRO, MRPL23, MRPS11, MSANTD1, MSMP, MTERF4, MTF1, MTFR2, MTIF2, MUC6, MYADML2, MYBPC1, MYH2, MYH4, MYH8, MYO1A, MYO3A, MYO6, MYORG, N4BP2, N4BP2L1, NAGK, NARS1, NBEA, NCKAP5, NDNF, NDRG2, NDUFV2, NEIL3, NEK10, NEO1, NEUROD2, NFAT5, NIT1, NKAPL, NKIRAS1, NOTCH2, NPNT, NR1D1, NR1H4, NRBP1, NRM, NSD2, NSRP1, NTMT1, NUB1, NUBP2, NUDC, NUDT15, NUDT21, NUP205, NUP62, NVL, NWD2, NXPE4, NYX, OARD1, OCEL1, OCLN, ODF1, OLFM2, OLIG3, OMP, OR10J1, OR2I1, OR2T11, OR2T33, OR2W1, OR4L1, OR51B4, OR51I1, OR52M1, OR6Y1, OR8A1, ORAI2, OSBPL8, OSTN, OTP, OTUD6A, PADI1, PALM3, PANX1, PARP1, PARP12, PASK, PAXIP1, PCDH19, PCDHAC1, PCDHGA9, PCDHGB1, PCDHGC3, PCM1, PCYT1A, PDCD6IP, PDCD7, PDE1B, PDGFA, PDHA2, PDILT, PDLIM5, PDXK, PDZD7, PEF1, PELI3, PEX5, PGM1, PHACTR3, PHC3, PHF20L1, PHF3, PHGDH, PHOX2B, PHYH, PIAS1, PIGN, PIP4P2, PIPOX, PIWIL1, PIWIL2, PIWIL4, PKP2, PKP4, PLCB1, PLEC, PLEKHA8, PLP1, PLPP3, PLRG1, PLXDC1, PLXNA4, PMP22, PNCK, PNLIPRP2, PNPLA4, POGLUT2, POLR3H, POMT1, PPEF1, PPFIA2, PPFIA4, PPP1R10, PPP1R11, PPP1R12B, PPP1R16A, PPP1R3E, PPP2R1B, PPP4R3C, PQBP1, PREPL, PRG4, PRIM1, PRKCI, PRKD1, PRKX, PRODH, PROSER1, PRR16, PRR23C, PRR33, PRRC1, PRRC2A, PRRC2C, PRRG3, PRSS23, PRSS8, PRTG, PSKH2, PSRC1, PTCHD4, PTPN1, PTPN3, PUS1, QNG1, RAB30, RAB41, RAB5C, RAB7A, RANBP6, RAP2C, RASA2, RBM7, RBMX2, RDX, REPS2, RETSAT, REV1, RFK, RFNG, RGN, RHBDD3, RIC1, RICTOR, RIMBP3, RIMBP3B, RIMBP3C, RIMKLA, RIMS1, RNASE7, RNF135, RNF148, RNF167, RNF175, RNF180, RNF183, RNF223, RNPC3, ROBO1, ROGDI, RPL28, RPP14, RPS4X, RPS6KA2, RTKN, RTL9, RTN4RL1, RUNDC1, RWDD2A, RYK, S100A5, S1PR1, SALL2, SAMD13, SAMD8, SATL1, SCN4A, SCN5A, SCNN1A, SCNN1G, SCYL2, SEC24D, SEC31A, SECISBP2L, SELENOS, SELL, SENP5, SEPTIN3, SERPINB11, SERTAD2, SESTD1, SETD2, SETX, SFXN2, SGCE, SH3BGRL2, SH3D19, SHANK2, SHC2, SHISA8, SI, SIMC1, SIRAL2, SIVA1, SKIL, SLC10A2, SLC12A6, SLC13A3, SLC16A2, SLC18B1, SLC22A13, SLC22A2, SLC22A7, SLC23A1, SLC25A34, SLC25A40, SLC25A41, SLC28A2, SLC31A1, SLC33A1, SLC36A2, SLC44A3, SLC45A4, SLC46A1, SLC4A3, SLC4A7, SLC71A2, SLC7A14, SLC9A9, SLPI, SLX1A, SLX1B, SMAD6, SMARCA5, SMARCAL1, SMG1, SMG6, SMIM44, SMIM8, SMR3B, SMTNL2, SMYD4, SNAPC3, SNX20, SNX21, SNX30, SNX5, SOD1, SOWAHA, SOWAHB, SPACA5B, SPACA6, SPAST, SPATA1, SPATA16, SPCS2, SPEGNB, SPEM2, SPEN, SPICE1, SPRY1, SPRY3, SPSB4, SRA1, SRCAP, SRD5A3, SRGAP2, SRP72, SRPX, SRRT, SSX2IP, ST6GALNAC2, STAB1, STARD3, STIP1, STMN2, STOML1, STRC, STRIP1, STRIP2, STT3B, SUSD1, SUSD4, SYCE2, SYCP1, SYNE1, SZT2, TAC3, TAC4, TACC1, TAFAZZIN, TAP2, TAPBP, TAS1R1, TAS1R3, TAS2R4, TBC1D24, TBXA2R, TBXAS1, TDRD1, TECTA, TECTB, TEDC2, TEKT3, TENM3, TENT5C, TENT5D, TESMIN, TEX11, TEX38, TFF2, THSD7B, TIPARP, TK1, TKTL1, TM9SF2, TMC1, TMC5, TMC7, TMEM109, TMEM116, TMEM132E, TMEM150C, TMEM161B, TMEM164, TMEM170A, TMEM176B, TMEM178A, TMEM183A, TMEM214, TMEM86A, TMEM95, TMPRSS15, TMPRSS9, TMTC4, TNF, TOMM20L, TOMM22, TOMM70, TOP2B, TP53BP1, TPR, TRARG1, TREML4, TREX1, TRIM63, TRIP4, TRMT44, TRPC5OS, TSHR, TSPAN13, TSPAN4, TTC14, TTC21A, TTC34, TTC4, TTC8, TTLL4, TTLL5, TTLL9, TXNIP, TXNRD3, TYR, UBD, UBFD1, UBQLN3, UBXN6, UFM1, UGGT2, ULK3, UNC13C, UNC45A, UNC5C, UQCC3, UQCR11, USP10, USP13, USP27X, UTP20, UTP4, UTRN, VAV3, VIL1, VPREB3, VPS13C, VPS50, VPS51, VSIG10L, VSIG4, WBP1, WDR17, WDR35, WDR41, WDR7, WIPI1, WNK1, XAB2, XPO6, YARS1, YDJC, YTHDC2, YY2, ZBED4, ZBED6, ZBTB26, ZBTB44, ZBTB6, ZBTB7C, ZC3HC1, ZCCHC10, ZCCHC12, ZDHHC17, ZFHX3, ZFYVE27, ZIC1, ZMYND15, ZMYND19, ZNF16, ZNF280B, ZNF385A, ZNF391, ZNF541, ZNF862, ZYG11A, ZZZ3

Column: 13059_2026_4197_MOESM2_ESM.xlsx-Table_S6-Unnamed_2
Genes (205): A4GALT, ACAD11, ACKR4, ACOX2, ACP3, ADAMTS7, AKAP19, AKAP4, APOC1, ARHGAP27, ARHGAP28, ASRGL1, ASTE1, ATP1B3, ATP2C1, ATP5MK, ATR, BCL2L1, BCL2L15, BFAR, BFSP2, BTD, C10orf143, C10orf53, C12orf71, C1orf105, C1orf146, CAPN7, CCDC182, CCL1, CCND2, CD164, CD300LF, CD300LG, CDC42, CDK20, CDK2AP1, CDV3, CHAT, CHCHD7, CHMP1A, CIMAP1C, COA5, COL6A1, COL6A2, COL6A6, COLQ, COPRS, COX7A2L, COX7C, CPNE4, CRHR2, CTSD, DIDO1, DNAJC13, DNAJC9, DNASE1, DPEP1, DPH3, DYNLT3, EEF1E1, EFCAB3, ELOC, ERICH5, FAM20A, FBP1, FNDC3B, FNDC4, FOXI3, FTCD, GALNT15, GDI2, GEMIN7, GGT6, GHSR, GLMN, GOLIM4, GOSR2, HMGN1, HRAS, HSP90AB1, HSPE1, IFITM10, IL9, IMP3, IRAK1, KBTBD13, KCNH8, KCTD6, KGD4, KIAA2013, LAMA1, LANCL3, LAPTM4B, LIPI, LRRC30, LSS, LY6E, LYRM7, LYSMD4, MECOM, MED22, MRPL3, MRPS23, MTFMT, MTR, MYL4, MYNN, NAGS, NEK11, NMRAL1, NPBWR1, NREP, NUDT16, NUF2, NXT2, OXNAD1, PABPN1, PDCD10, PLCL2, PPFIA1, PPIL4, PRKAR1A, PRXL2C, PSMD13, PTGES3, QKI, RASL12, RBM11, RBM47, RD3L, RFTN1, RGS9, RHOA, RLBP1, RNASE1, RNASE6, RNF216, RNH1, RPL10L, RPL23, RPL29, RPL30, RPLP0, RPRML, RPS13, RPS23, RRM2, S100A10, SATB1, SCIMP, SERBP1, SERPINI1, SFN, SH3BP5, SLC18A3, SLC25A2, SLC51B, SLC5A10, SLC6A19, SLC7A4, SLCO4A1, SMAD1, SMIM10L3, SNU13, SPATA46, SPATC1L, SPRYD3, SRP9, SRSF1, SRSF10, STMP1, SULT2A1, SUMO1, SURF1, SURF6, TAF9B, TBC1D5, TDRD9, TFDP2, THEMIS2, TIGAR, TMC8, TMEM101, TMEM108, TMEM123, TMEM212, TMEM230, TMEM258, TMSB10, TNFRSF13B, TNIK, TOPBP1, TOPORS, TPRKB, TXLNG, UBA5, UCN, UGP2, UNC93A, VMA21, VPS45, XRN1, ZDHHC18, ZNF207

Column: 13059_2026_4197_MOESM2_ESM.xlsx-Table_S8-Table_S8_Analysis_of_relaxed_selection_using_RELAX
Genes (20): ADH6, ASIP, CBLIF, CELA3A, CELA3B, CHIA, CPA2, CPA3, CPB1, CTRL, DEFA6, ITLN1, LYPD8, MGAM2, MUC12, MUC16, PGAM4, PNLIPRP1, RETNLB, SLC52A1

Column: 13059_2026_4197_MOESM2_ESM.xlsx-Table_S9-Table_S9_Structural_and_thermodynamic_evaluation_of_positively_selected_sites_in_adaptive_trait-related_genes_using_FoldX
Genes (14): ACAT1, ADH7, AMN, LCT, MMP13, PAX6, RNASE4, RNASE7, RNASEL, SLC23A1, SLC46A1, SLC51A, TAS1R3, TPI1
